Paper: PMC10601309 (part 2 of 2)
Gene lists read by software from the paper's tables and supplementary files (Rummagene). Names were converted to human gene symbols, whatever the organism studied; row order is not kept.

Column: 12864_2023_9743_MOESM4_ESM.xlsx-from_DE_to_Duo-Stringent_stable
Caption: Supplementary Material 4
Genes (281): RALGDS ERGIC3 CUL7 RPL13 ZNF446 SLBP FYN RBBP6 PRKAB2 BRD7 PLK4 BAMBI NUMA1 CRTAP TSEN2 SSC5D LGR4 POLR3E SEMA3G SDHA TAMALIN LHFPL2 POLD1 ELP3 RUFY2 RSL1D1 ZNF706 MSH5 SAMM50 EIF2D PSPN SAT1 BCL2L1 RPL31 BTF3 ARHGAP35 EPM2AIP1 ADAMTS10 NOB1 CERS1 PRSS1 RPS15 CTSB SCAMP2 TSPAN3 GSK3B GPI VASN TADA1 DLG1 PIAS2 LRRC23 C11orf96 NACA TMEM44 MCM4 TMEM106A MCM2 NRARP PLD3 LAMA5 RPLP0 LRG1 DELE1 TCF4 IGFBP4 ZNF695 MTPN ZNF385A UPF3B UFM1 RPS5 PIAS1 CENPH IFT140 PRDM2 FSBP BZW2 RPS4X CHD1 ETV5 RFC4 HPN RNF185 TMEM138 RPS16 KDELR3 NAT9 MTSS2 COL18A1 RPL38 CCDC138 IL11RA GPCPD1 TIMP1 ORC1 HAVCR2 RCN1 TXNDC5 JDP2 N4BP2L2 METTL9 DNAJC9 TMEM18 TTLL3 RASL11A QARS1 ZNF83 COX19 PRNP CNIH1 ROCK2 SLF2 PARP16 PHLPP1 RPUSD4 ZNF432 C1QTNF6 RLF IQCC C22orf39 RPL14 MSL1 CPSF4 JMJD7 ZNF12 RAD54B EIF3J FAM117A CRLS1 EPC2 TMEM88 ODC1 FN1 PLK2 TNFRSF10D MATN2 RAB4A EIF4ENIF1 TPPP3 AZU1 PACC1 FNDC3A IRF2BP2 ESF1 JADE1 PRR3 MAN2B1 ZNRF3 LYRM4 ATP5MF-PTCD1 GIGYF2 PCNA CES3 SSC4D TMEM8B RPL9 RSL24D1 RPL23A ZNF16 ECM1 RNF24 ATAD5 MRPL10 MAN2C1 SERINC5 KDM1A PON2 MRPS27 CITED2 RCN2 TTC12 STON1 ARPC4-TTLL3 IRX2 FBXO17 IER3IP1 EBPL ERRFI1 CATSPERG P4HA1 IER5 FAM204A RNASE1 PRKCSH EIF3M ZNF408 IMMP1L EXD3 PABPC4 BUD13 CD164 PRKRIP1 ZNF773 EEF1D RND1 BOD1 CIZ1 NOL8 TM2D3 IFT38 SELENBP1 SESN2 RASL10B ST7L CHAC1 ECHDC1 RPL18A GTF3C3 TMEM222 DNMBP EHMT2 EXO1 CDH24 PBDC1 EIF3H HAP1 PCDH8 CHD1L PPP1R8 FANCI EEF1G NOP14 TPCN1 VPS33B RPS25 CIRBP VPS11 TCEA3 KAT6A LRPPRC ITFG2 RPS18 EFNA4 ZNF777 RNF149 WNK4 TM9SF4 CHST10 UBA52 TNFRSF13C GNPTG BRI3 RPL36A ZFP91 RPL28 DYNLL2 POFUT1 NLE1 PLIN5 DTL ST13 DYNC2I1 KDELR1 RRM1 CRCP TUBGCP3 PABPC1 PIK3R1 ASB13 TATDN1 TRAP1 B3GAT3 SARS1 USP12 RBBP7 PLAGL2 EIF3D TYMS RPS13 FNDC3B ADCY3 KLHL15 CCNI PRPF19 ARSL DDIT3 MFAP2 SH3D19 CHID1 WDR54

Column: 12864_2023_9743_MOESM4_ESM.xlsx-from_DE_to_Duo-Unstable
Caption: Supplementary Material 4
Genes (1704): BCL2L12 RNF39 THBD TPBG ACADM FMNL1 KCNF1 PEDS1 H2AC6 MVD SMOX NUDT1 TGFBR3L PGBD2 WRNIP1 CORO2A KCNG1 CAVIN3 GYS1 FBXL16 UBXN2A FZD5 PPP1R12C TMEM47 PTGDS ATP8B2 MICAL1 CBX7 C16orf86 PPP2R5A WRAP53 SMUG1 IER2 RNF5 CAMKK2 SLC66A3 TMEM161A LMTK3 SYCE1L OXLD1 OTX2 COCH SERPINB9 APBA3 GEMIN6 CHST2 ATOSB DNAJC19 EIF1AD AZI2 MARVELD1 FBXL12 KCNQ2 YJU2B ZNF296 MXI1 ARID5A L1TD1 CMTM3 RFESD ZNF610 NFASC PPP1R26 HNRNPLL KLHDC8B PLOD2 CHCHD7 ANGEL1 UBXN7 STMN3 THAP11 LRCH4 MICA INAVA TMA16 DEPDC1 SEPTIN6 TSGA10IP SLC37A1 JAK3 MLYCD MIXL1 PDZD4 SLFN13 PNKD MIDEAS RAB3D NAGK LTC4S MCAM GON7 SPAG7 BIN1 NOG FGFRL1 PCYT2 SAP30 PER1 SAMD1 PIK3R4 FBXO24 RARG RIPK4 UFSP2 BMP2 CFAP263 MAP3K6 PCDH1 AMPD2 HMGA1 MTHFR KARS1 WDR45 INPPL1 SKIDA1 KLF16 L1CAM TIMM10 HSPB1 TNNI3 TCP1 APOBEC3G FOXD3 TESC FRS3 HOMER2 SWI5 CBLN3 ADI1 NAXD PRKCD VANGL2 LIN7B FLRT2 MIB2 TCEAL8 TRIM8 PLCD1 EML2 GPANK1 TSPAN17 SH2B2 SPTBN2 RPP21 NAGS PGP MDC1 FBXO45 C1QL3 PRMT6 TMBIM1 TAPBP PATZ1 ING1 RXRB SLC22A5 TRIM3 CSAD TBCE EPHB4 ZBTB26 MBD6 EPHB3 GRAMD4 TBPL1 TLE5 ZWINT PHC2 PYM1 ZNF324B HHEX KIFC2 RAP2C UQCC6 ROGDI C20orf204 PPCS OPA3 NOL4L FLAD1 CTDSP2 ARLN NRBP2 SIN3A SLFN5 AP2S1 FZD8 AIRIM NPR1 PPFIA3 GAB2 CDC50B CDS2 FNDC4 RBX1 SLC16A5 MMP25 LYNX1 ANP32E BANF1 ZNF681 NAA80 CHD3 PTPN6 FAM76B VPS26B FBXO36 STX2 ST8SIA4 CCP110 SMIM19 KIFBP RBMXL1 RTRAF GINS4 RILP DLX4 HSBP1 GRAMD1B MROH6 TMUB1 NAP1L2 NME2 TBX22 SYS1 COX17 LTBP4 TTC39A BARX1 FOXRED1 TSPAN14 ZFP41 MORN4 UNC119 RAB32 MAGEB17 PNPLA3 B3GNT5 C14orf119 FADD ZSWIM4 KTI12 EMX2 ZNF823 COX14 C17orf58 HCN3 IKZF4 TMEM60 ZCCHC3 PAF1 NDRG2 CDC14A ASIC1 SV2A NUDCD1 RSKR SALL3 LRRC3 MXRA7 TIPIN FAM171A2 STK40 SEPTIN5 HSDL1 CENPB HDAC5 VGF ZNF714 LRFN1 EDRF1 HES1 CERCAM GBGT1 MYO18A CARNS1 ZNF764 ACAP1 RABGGTA MFAP4 TMPPE MARCHF9 CD9 DBNDD2 PIAS3 BORCS6 MAP1A PIGBOS1 CASP3 PHOSPHO2 NDUFC1 NEURL4 PTPA SLC2A8 NFYB OPLAH CDC42BPG PROB1 JPH4 C2CD2L RAB11B SMDT1 MLF2 NOS3 FAM149B1 CDK2AP1 TPD52L2 ARMC10 ZNF671 DNMT3B GSC RRAS ABCD4 NHLRC3 IFT27 ISG15 MCHR1 SH2D5 DUSP15 ABHD8 MTERF3 CCT7 PLEKHB1 SPRTN C11orf52 GSE1 FAAP24 PIGP CYGB RNF26 SMARCD3 ZNF22 C6orf132 TFE3 RMND5A S1PR5 TMEM102 H1-0 LEPROT H2AX IFITM2 SLC39A4 SPIN2B ZNF563 TP53I3 CEBPB GADD45G INO80E DDR1 PHETA2 RPP25 S100A11 FHIP2B MRGBP PEX19 DPP3 SLC41A1 HTR1B ZSCAN20 MAP3K9 CAVIN1 BCL11A TMEM170A NDN ATP5MC3 MOSPD3 ETAA1 ITM2B CES2 TCF19 DNASE2 MIS12 CTXN1 LRATD2 TLE2 FDXACB1 TRMT44 NOP10 GET3 SIX5 SLC67A2 FAM20A ZBTB7B SIAH2 IFT70A SOX2 PRICKLE3 PIF1 ZNF74 BICDL2 PEX2 CORO6 KBTBD7 MTG1 WNT3 JUP FLVCR2 TBCCD1 RAB5C MCRIP2 SLC26A2 NBN NCDN ARL10 MYCL STX4 DYNLL1 MYPOP TRAPPC2L VPS37B SEMA6B AKTIP ITPRIP NR1H3 PSRC1 FOXO6 LENG9 ZNF396 PRRT1 CLCNKA ARHGAP4 VKORC1 BCL2L2 FLNC CDA BEND3 PIEZO1 RPP25L GRK2 RAP2B LZTS2 MRPL51 SLC29A1 ESYT2 FAM229A CCKBR C4orf50 DGKZ THAP8 PRR11 ZNF547 RASSF10 GDPGP1 STARD4 PMM1 ZCCHC8 ZNF319 CCDC24 SSNA1 FRAT2 DENND4B MID1IP1 SUMO3 DGCR6L CLCNKB GRM2 RTL8B IRS4 NMRK1 GJA1 TOR1AIP1 CLDN23 ARHGEF39 CDIPT TRMT6 PLEKHH3 NDUFA2 NDUFV1 REEP4 SYNPO FKBPL COQ10A MAPK7 MRPL36 ZBED5 MUS81 RCCD1 THYN1 JSRP1 EMD CRIPTO SLC16A13 RANBP1 CREB3L4 HIGD2A TMEM205 KIF3C LGALS1 CSNK2B NOL3 PIK3IP1 SLC33A1 TRIM62 IFITM3 ZNF710 SEMA3F TRIB1 MRPS10 TDRKH CDC25C BCL11B LIPT1 HMGCR CMTM6 IMP3 CD55 C3orf18 DCTN1 IGFBP2 EFHD1 ZNF607 HIGD1A TNS2 MAGEH1 FHIP1B AURKC ZNF263 PCDHGB2 ELOVL1 WRAP73 LSM11 NDUFC2-KCTD14 GPR37 SRSF12 PCDHGB5 ZNF181 F12 USP2 EOMES PDZD7 ESRP2 CALM3 ASPNAT TDP2 DHX8 VPS4A WSB2 ESYT1 ZSCAN31 FXN TIPARP PIM1 UBALD2 RAB39B GLT8D1 CRAT THUMPD1 RHEBL1 CDK2AP2 MCFD2 AP1S1 NDUFS2 NPDC1 TGFB1I1 RAD50 WBP2 SIKE1 RMI1 ARMC5 ATL3 SKP2 CBLL1 TCEAL4 HACD2 NGRN ARHGEF1 MAP7D1 PRSS16 NFKBIE OTUD1 BCL7C IL34 TRAM1 RAB1B ABHD18 FLVCR1 SMIM10L2A CCNDBP1 LEFTY1 GNA11 SLITRK4 MLLT11 SAYSD1 ORMDL3 CARS2 PRKCZ PRR36 TTC9 MRPL4 TMCO6 IAH1 SLC25A28 RNF170 KLHDC9 FKBP5 SPSB2 TLE3 SHB RAPGEFL1 RGP1 CCDC74B WDR91 RABEP2 RNF187 TDP1 CD7 ATP1B3 MAGEE1 MYC DHRS13 CALHM2 LMNTD2 C9orf72 SCGB3A2 PHF7 HMGN4 CD63 SURF4 FANCF SLC37A4 ALYREF ACVR2B MISP3 ST3GAL2 FNDC11 ISOC1 FUT1 UCP2 PPP1R14A MACO1 PSMB3 SSRP1 AAMP CHRAC1 SLC4A2 CDC40 REXO2 IGSF8 SBDS ZNF821 GUK1 EIF2AK3 PHLDB1 PDE5A XKR8 AVL9 EHD1 MSMO1 N4BP3 MAP3K8 PRDM1 TGIF2 PCMTD2 NEDD8 TSN ANKRA2 BCORL1 RADIL CABLES1 DPP9 NDUFA13 SLC19A2 TMBIM6 GPR78 ZNF765 ANP32A TNFSF12 ISCA1 SOCS3 PHGDH PCSK1N MAT2B APOBEC3F TFR2 RNF113A KCNK12 NRTN MYOZ3 CRIP2 WDR46 FAT1 HLA-DQB1 UAP1L1 UBL4A CDC7 MSRB1 RDH10 DIPK2A GLA LNP1 TXNDC9 HSPA14 ATP2A1 TUBG2 AGPAT1 KLHL21 ZFP28 MBLAC1 SLC29A4 SEC14L2 SYNGR3 ICAM3 KLHDC3 ALDH1A3 MRPS7 SMAD6 COASY TMSB4X VAT1 DNAJB4 NAP1L3 TRAPPC2B POP4 TMEM70 STAT6 PCSK4 IFNGR1 IRX1 ERAL1 SPATA20 NCAPD3 MNMIP1 ITM2C IL17RE CDCA4 ANO8 TMEM79 SCRN2 TRIP10 SNAI3 SLC50A1 PHF23 PROCA1 SLC12A9 AP2M1 BABAM1 ALDH16A1 AMN CA11 ARMCX1 PAK1IP1 ANGPTL4 CRLF1 NDUFAF8 GNB2 PDGFB BHLHE41 COQ10B ZNF570 GATA4 DNAJC8 SPN UQCR10 MINDY2 SREBF1 GTPBP3 MTRR RNF10 CACNB3 CDNF FBXL19 CYP2S1 ACP1 BTN2A1 R3HCC1 PLEKHG5 WFIKKN1 SELENOI NDUFAF1 COX18 TEN1 SLC10A3 UNC13D NFATC4 ZACN B4GAT1 MIEF1 HSD17B10 TUT1 LY6G5C TMEM263 LAMC3 SWSAP1 CHST6 TIGD6 PITX2 CD48 FOXH1 FADS2 RFXANK TEKT2 TIPE1 PCDHB11 TFAP4 RGL2 TMEM121 CASP9 MGST3 KDM2B BBS7 NKIRAS2 EFNB1 BLOC1S4 SHARPIN ZIC2 PKP3 SPHK2 MRPL27 H1-10 MPP2 TLE6 NEK7 TBCC ACHE POLR3F ZNF419 ZFAND2B LARGE2 INPP5K BAK1 GABBR1 DTX3 RAPGEF3 ARHGAP27 C1GALT1 SF3B6 TINF2 FEZF1 CCDC177 PURG HMG20B TMC6 RBM42 UBR7 NOTUM C15orf61 PCDHB3 SRI MDP1 CRACR2B FAM177A1 COPS7B ALKBH6 TIMMDC1 NUDT2 PIERCE1 BSCL2 PPOX TGDS GUCD1 ZHX1 HYAL2 COQ8B KMT5C SDC1 CLPP C8orf48 ITPRIPL1 CFL1 PRICKLE4 DZIP1 TULP1 SPTSSB ALDH1B1 RNF168 MLEC PEG10 ASNSD1 ASDURF PDLIM2 TBR1 ARHGAP33 MAGEF1 TDG PRXL2B MAGED2 IMPA2 CDCA3 CLCN3 METTL18 DDIAS PHF19 DTX3L EIF5A ASPHD2 MTCL1 FAM181B SEC22C ARMC7 MEX3C RTKN ENPP5 SOX10 EMB CARD19 TMEM63B TMX1 CRABP1 TMUB2 MAPK6 LIN37 TBCB FASTKD4 OXA1L USF1 HINT2 USB1 SDHAF4 NATD1 VWA5A C3 F2RL1 RAB3A ZNF583 RASAL3 CGB7 KNSTRN DPAGT1 PACSIN1 INTS5 DNAJC4 ZBTB14 ZNF512B NEXN CD200 FAM217B SACK1F MEN1 HYAL3 VRTN MIF4GD STK26 BBC3 TMSB15A PIDD1 RIBC2 NR2F6 FLYWCH2 DUSP5 NAPA MYORG MATN3 PLPP6 TAGLN2 UBE2M ACP2 ZBTB12 SLC5A6 RAB4B CARMIL3 TUSC2 ADO DCUN1D1 BMF EGLN1 TMEM92 ABHD5 SUSD3 SPINT2 DNAJB5 CLDND1 SLITRK2 ATG9B GSDMD SLC9A5 FDFT1 GSTP1 DLG3 SOX18 S100A1 DUT CCDC137 NOSIP MCUR1 ZNF664 FBXL15 SOD1 GPN3 CCR10 FDX2 KCNJ2 GPX1 GSPT2 ENTREP3 STK17B SLC22A17 CAMK2N1 PCDHGA10 APLP2 DPF1 RREB1 SEC14L6 SMIM10L2B NCR1 TLCD1 RDH11 ZBED8L GPR137 ITGA5 AP3B2 POLR2E PCDHGB4 POLD4 LSM5 MRPS23 METTL5 EMILIN1 ARTN ISLR2 ETV4 ABHD17A SFR1 PPP1R14B CCNC PCDHGA6 MOCS3 TMEM250 NFKBID MRFAP1 ZNF219 TUBA1C KLC2 RUNDC3A ATXN7L1 SLC40A1 TIGAR EDEM1 REEP6 NRL SCN4A OARD1 MRPS16 STARD3 ZNF747 APOBEC3B OVCA2 MLLT10 NOTCH4 SSBP4 ETFRF1 C1orf35 CRIP1 WBP1 FAM43A PLEC SHISA3 THSD8 POU5F1 OXCT2 ZNF808 PCGF2 LRRC57 ZNF853 CETN2 NSMCE3 STBD1 ELMOD2 ACAP2 FAM20B PFN1 HEXIM1 DNAJB11 GLRX5 COL9A2 DPY19L4 FIBP SEMA6C ARHGEF2 ODAD3 HPDL CKS1B EVI5L DPYSL3 CLEC11A KIAA0040 BRF1 KREMEN2 TRIB2 PPP1R16A ZBTB24 ZBTB6 SERF2 DCAF11 SPRY4 FST NXPH3 MRGPRF SENP1 SMPD1 ADM5 TRAPPC1 SHISA2 MAD2L1BP ETFB CHCHD5 PRPF40B BLOC1S1 GLUD1 PPP1R2 MAP2K3 DYNC1LI1 UQCRC1 JADE2 PRPF38B UGDH CEBPD ARPC5 TOM1 HSD11B2 CTDSP1 MTERF2 EFS SCAND1 SLC25A23 IER3 CBR1 SEMA4C SHKBP1 IQCE TSKU MYD88 VSIG2 ATP1B1 CD70 FBXO31 CDKN2D STIL FAM8A1 RNF141 JUNB MRPL40 CD4 SEH1L IDH1 POLR2H MEPCE NMU ALG10B MTURN SLC68A1 BST2 ANKRD54 KLHL24 C9orf40 ADAMTS4 TUBB4A TNNT1 STC1 RDH14 DDX19B NHLH2 MEX3A TCEAL1 SLC27A3 SLC35C1 VASH1 MYL12A SEPTIN1 SLC9A3 CHCHD1 TOMM5 TNK2 RHOF GLTPD2 CRB3 PRR15 FAM124A POLR2I PCDH10 ANKRD34A PDLIM4 TSC22D4 SLC25A44 CAP1 TP53I13 TMEM143 UBP1 THAP5 MTCL2 SEPHS1 MTRFR GALT COMTD1 ARHGEF25 NQO2 PFAS UNC45A PURA PSMD13 RNF207 TRIL RAB43 SOD3 RGS14 RIMOC1 TMEM200B ZBED11 ASF1A NUDT13 TROAP EXTL1 GGPS1 CCDC163 RNASEH1 TTC9C TPRA1 TYSND1 TDRD7 DIO3 FGFBP3 CFD C7orf25 ZFP69B ABHD14B RBM45 TRNP1 PYCR2 GATA6 GPR162 TXNDC17 NDRG4 ALG1 ABT1 TEDC1 POLL TUBA4A ATP8A1 RETREG2 SAC3D1 ENO2 METTL22 ARHGDIG ZNF689 HSPA1L DOK1 CLU NMT1 ROMO1 OTUD6B SMAD7 SHC1 GNL1 MMP14 TSEN34 PCBP1 RTL8A NEIL1 CENPM CXCL12 GAS1 BCKDK EPHA1 PNCK ZNF429 SNX22 TTI2 DEXI TYMP DCPH1 ABCD1 PPAT CYP26A1 NCR3LG1 PDE1B BCOR AJM1 TEAD3 GTF2A1 CDC42EP4 ZNF888 GPX4 RRP8 ANKRD9 HMGB1 TCEAL7 VAMP8 VASP FAIM ULK1 TWF2 PNRC2 ZNF687 FOXA2 CLCF1 BCL3 RAB34 ZNF320 PPP1R1B SAMD14 BASP1 CSPG4 SLC52A2 RET PRX VSIG10L LHX1 DYNLT1 KMT5A RIBC1 IFITM1 LAMTOR2 ALAS1 FBXO9 MON1A PRPSAP2 KRABD3 BRAT1 CMTR2 PLEKHG2 LBHD1 NRBP1 FAM50B ZNF436 RBBP5 CAPN12 ARL14EP SLC25A11 SMIM1 HSD17B1 NANP SPRED3 CABLES2 HPS6 CRNKL1 ACE SHROOM1 MFF CYBRD1 PRDM4 PRELID3A KRT10 NEFL PKM GNAI2 PAN2 MRFAP1L1 SFRP2 TMEM127 ADPRH BEX3 TMEM50A VMAC TPRG1L NDUFB6 CALY SYP NDUFA8 ARAP1 FGFR4 ATP12A ZC3H10 NDUFAF3 TEPSIN JMJD6 MCF2L2 FYTTD1 LTBP3 SEMA5B IFFO2 RPL26L1 CAPS SELENOH RRAGA RPRM USP19 MRPS34 ATOX1 LRRC2 POMGNT1 ZNF799 NTHL1 SH2D3A DORIP1 ARL1 CCDC28B GPR108 ATP5MK FADS1 ARMCX5 PIM3 HMMR STK16 SHISAL2B ISCA2 FBXL18 TRO TMEM184A PPIC RAMP2 METTL17 SERTAD4 SMARCD2 APOBEC3C TRAPPC3 AHSA1 ZNF273 KLF13 ETV2 CCDC74A WNT9A PFN2 PIM2 C3orf38 UBL5 ZHX1-C8orf76 SFN KCTD15 ZNF793 NUDT22 CDK9 MTA2 SELENOW TMEM37 REX1BD MED18 BEX4 IRS2 HDGF ENC1 CHKB BEST4 PLEKHO1 NYAP1 SPTY2D1 AIMP1 JAKMIP1 GTF2E1 CNGA4 CASTOR2 PLPP2 PEX16 ARRDC2 A1BG TMEM185A PTPRU PHTF1 CDK16 DUSP4 YOD1 UBXN4 PPP1R16B MRPL57 NRGN RNASEH2A NHERF1 RNF14 RRS1 ATP6AP1 C19orf81 B3GNT7 FBF1 C9orf78 SFRP1 ZIC5 PBLD TBC1D10B DRAP1 SETD4 PDCD4 HDDC3 PPT2 HSPBP1 MOV10 NAA10 TRIM68 RASIP1 GCHFR ARHGEF15 ZBTB33 INO80B TSPO RAD9A PYCARD BAG5 FAM20C LCMT2 ALDOA ZBTB2 LDB1 SORBS3 IVD SP5 ANKRD16 MGAT1 SLC35A4 ARRB1 IGFBP6 ARL6IP5 KDM1B SOX13 RNPEP CDKN1B BCAR3 FGF17 RBM48 CIPC ZNF846 ERCC6L2 LIG4 ACBD5 F11R PRR7 SOWAHD RBM24 TMEM256 TGIF1 BCL6B TAPT1 MYADM PSMG3 SCAND3 GSTO1 SPAG4 ACAP3 RUSC1 PKDCC DSN1 TUBB2B ARHGAP40 PFKP MPV17L2 RNF11 STAP2 ABHD15 SCNN1A TUBG1 NEMP1 ATP6V1G2 VTI1B CDC37 TMEM126B CEP170B EMC9 IPO4 MADCAM1 PSME2 VAX1 FEM1B PAIP1 STOML1 DHRS2 FURIN TBP RBCK1 LONRF1 RETREG3 PPM1B ADM ATP5F1E UCK1 SOCS2 AMER1 PIGM ADGRB2 ZIC3 RTN2 C8orf58 MBLAC2 PRR19 FUT2 POGLUT2 MMP17 ZNF526 PRDM14 TMEM158 TOR1AIP2 MPC1 PPM1N IRX3 ZCCHC18 DUSP28 LIPT2 ABHD16A GABPA AURKAIP1 ZNF416 TM6SF2 KIAA2013 SALL2 MICB GRK6 SAMD11 ZFHX2 PAIP2B MEX3B UNC93B1 POLR3G TFAP2C NEK8 ELMO3 PRRG2 C18orf32 TXNL1 SEMA4G SRD5A3 CNN1 BTBD19 GPRASP2 RCAN3 MDFI ING2 TIGD2 SLC39A1 CLK1 CBX2 FOXN4 KCNJ5 CANT1 PPM1J SETD9 ATP23 SELENOV BAHD1 RAB17 INTS6L NIF3L1 BROX EID1 RABIF CIC RNASEK CCDC71 LYL1 INTS10 CCDC71L CORO7 ASPRV1 DDN NABP2 HAS3 CENPT KCTD14 SP8 RITA1 EFNA3 BRMS1 NFATC3 HECTD3 NPAS1 HDHD5 VBP1 TRIM36 TMTC1 ATP5F1C NPRL2 PRDX5 PDK2 CLDN7 LGALSL ZNF48 FHOD1 ALG5 CLIC1 KDM6B ALG10 KCTD2 GAL CDC42SE1 C1orf56 BACE1 GRWD1 SPCS1 FRA10AC1 MTFP1 VEGFB SOX4 C4orf46 GADD45A YBEY TPM3 PPP1R3D EML3 EHD3 BNIP3L CCSAP PLEKHF2 OCEL1 SLC25A1 LTBR AGFG2 ATXN7L3 PCNX3 MRPL43 RARA ZBTB4 ZER1 PIH1D1 SKIC2 SLC25A35 COL6A1 TLE4 NR1H2 AKIP1 SMPD2 LZTS1 FAM120AOS CCDC51 PRADC1 CHFR UPP1 PHOSPHO1 L3MBTL1 RTL8C LRR1

Column: 12864_2023_9743_MOESM4_ESM.xlsx-from_DE_to_Duo-Stringent_unstable
Caption: Supplementary Material 4
Genes (315): TMCO6 ASPHD2 GADD45G MAPK7 CAP1 CCDC177 CTXN1 PRDX5 ETV4 PYCR2 MYCL UBXN2A ITGA5 STK26 AKIP1 AKTIP ABCD1 FZD8 C9orf40 DTX3 PPIC FBXL16 SPHK2 STX2 B3GNT5 SEMA3F TPM3 UQCRC1 MMP17 STIL SAMD11 GPR37 BMP2 MICB SLITRK2 BEND3 PPP1R16A SLFN5 MFAP4 COL6A1 ACAP1 ZSWIM4 RILP USB1 CRAT TIPE1 FADD SCN4A ZNF319 HLA-DQB1 CORO7 MTG1 PLOD2 SHISA2 FBXL18 ABHD5 TIGAR BAHD1 TDG TSPO NDRG4 SRD5A3 HECTD3 COQ10B SPRY4 CASP3 SLC35A4 TCF19 TMEM184A GPX1 BBC3 CRABP1 CLDND1 IFITM2 SPSB2 TIPARP CABLES2 ITPRIP GABPA CAVIN3 ELMOD2 DUSP5 NOTUM HDGF EDRF1 SLC25A35 NFKBID POLD4 ABHD8 SELENOI GRK2 ENC1 PRKCZ GNA11 PPP1R12C PITX2 SLC40A1 RAP2C KCNF1 EHD3 TMEM250 ABHD18 VASP CFL1 RAB32 CEP170B AP2M1 PIK3IP1 DBNDD2 C6orf132 KIFBP FOXD3 APOBEC3B ETFB PRADC1 NUDT1 UBALD2 CLK1 DCPH1 ZNF747 HMMR USF1 NPAS1 CYP2S1 ARHGAP4 PPP2R5A ZNF671 SIAH2 NAP1L2 SRI FST SMPD1 KIFC2 CREB3L4 JUP NEFL BCL11B ARHGEF39 COX17 TMEM158 RNF14 MYC APOBEC3G SEMA6B ADAMTS4 HACD2 ZIC3 NCDN HPDL GSTO1 KLF16 RHOF H2AC6 FDFT1 HMG20B C18orf32 ASF1A MYL12A SEPTIN5 MLLT11 PTGDS TGFB1I1 SYNGR3 ZNF48 MTCL2 PYM1 RBM24 TMEM185A PIF1 KLC2 CD55 NSMCE3 APLP2 ARPC5 TSPAN17 ANKRD9 LIN7B TNS2 FAM43A CDKN2D WSB2 TLE5 PATZ1 BEX3 TRIM36 RCAN3 PIM1 ATXN7L3 LARGE2 CD9 RTKN LYNX1 STMN3 RETREG3 SLC9A5 PPM1N TEPSIN TUBB2B DYNLL1 HOMER2 PIEZO1 TRIP10 ARL10 C1GALT1 PACSIN1 CNGA4 ZNF396 LBHD1 ZNF296 CLCNKA DNAJB5 ABCD4 PCDH1 ADPRH INPP5K RABIF CCDC71L ZIC5 MVD RNF11 PPP1R14B RDH11 TULP1 MSMO1 DHX8 RUNDC3A SOCS2 NAP1L3 SREBF1 MMP25 HMGCR PCYT2 SUSD3 CDIPT CES2 SLC5A6 ATL3 SLC16A13 CBX7 MAPK6 MDP1 CCNDBP1 WBP2 VANGL2 POU5F1 WNT9A CABLES1 RXRB LY6G5C SCGB3A2 NAGK APOBEC3C SOX2 NANP CNN1 GRM2 FHOD1 ZNF853 ZFHX2 PTPRU IDH1 EHD1 CLU TMEM200B CMTM6 HCN3 LONRF1 ADM NMRK1 ACVR2B KIF3C DCUN1D1 PPP1R3D ALDH16A1 B3GNT7 HDAC5 CDK2AP1 ULK1 HIGD1A CDS2 PIM3 TMBIM1 TBR1 ELMO3 LGALS1 OPLAH RAB4B SOCS3 ARAP1 SLC66A3 COCH IFITM1 SLC25A23 MYADM RAB43 RFESD SFRP2 EIF5A HSD11B2 NUDT22 KREMEN2 ADI1 TUBA4A IRS2 CRB3 CBR1 TSKU CAPN12 GPR108 TMBIM6 SOX10 CRIP1 ARHGEF1 MPP2 ARHGDIG

Column: 12864_2023_9743_MOESM4_ESM.xlsx-from_Duo_to_Ile-Stable
Caption: Supplementary Material 4
Genes (501): NPW NDRG2 B4GAT1 CTSL RALGDS PKIA SYNE4 ERGIC1 DUSP6 TTPAL C2orf15 TMEM255B BTBD10 PRAF2 MBD1 GABRE ADAMTS16 IER5L KHSRP GFM2 JAK1 MDFI MUS81 CCL2 ZNF790 CPPED1 KIF1C VPS26A CABLES2 PSD4 LPGAT1 USP22 JAM2 SAMTOR BSG CYYR1 CADPS SERPINI1 TCIRG1 DIO3 LRWD1 SACK1B CEP170B SLC20A1 IDH2 TOMM20 FUOM GID4 RHOV CYP2S1 VPS16 RANBP10 FRZB COG6 CREB3 ZNF84 ZFP41 RUBCN FITM2 ZNF860 PLEKHN1 CD40 MCTP2 CTPS2 ZSCAN22 PDE5A JAG1 CDKN1C TBX3 LRRC27 PBRM1 STARD4 SRSF8 PDGFB NAA40 ADAMTS17 WFS1 PAG1 PTBP3 UCKL1 TXNRD1 FBXL17 ZFR2 HNF4G MIB1 QRICH1 PTGER2 METTL26 DOK1 DHX40 CNST SEPTIN2 DUSP18 PACS1 ZNHIT3 H2BC9 SLC2A4RG KIFBP MAIP1 ZMIZ2 SDHA ZFP30 PLA2G15 ARSG NOP16 CAVIN1 RAB3IP GALNS H2AC25 PLA2G12A POLR1D MAP1A U2AF2 RSBN1L ARMH3 DSC2 MAP2K6 MRPL43 TENT5A BMERB1 AKT3 ITGB1 ZBED5 GYS1 S100A16 ST6GAL2 BMP7 TRAPPC4 GPLD1 B3GAT1 SPMIP4 ARMCX2 RNF208 DAAM2 RPTOR MKRN2 ATP8A1 NAP1L4 RELA SZRD1 KIF3A ATP7B NBEAL2 MYO1D FAM241B DOP1B TES PPP2R5D SRSF6 RBBP9 ZBTB22 USP19 PIK3AP1 RER1 TLCD4 TPPP3 VPS35 GRHL2 PIP5K1B MAZ GBGT1 GLRX ITGAV RAB3D TRIM8 GUCD1 PARP16 ARAP3 USP47 CTNNA1 C14orf132 MNMIP1 MAST4 TGFA GTF2H1 GPR157 RNF13 COX15 MGAT4B KCTD9 GPATCH11 WDR43 DUSP1 RAB5C SAR1A URGCP NFKBIA DNAJC5 RAB6A LLGL2 SNX15 NIPAL1 VPS26B SORT1 ST8SIA4 GPI CAMK1 GSE1 GIT2 ZNF529 TAF1B AKAP7 PRDM4 MGRN1 TIGD5 ADAM28 PDE8A ZFAND3 SLC25A13 BICD1 SLC22A3 TMEM38A LRRC20 ZNF318 ENDOD1 GAMT OGDH ARHGEF16 CROT DIP2A ZNF230 GPR39 IFT88 PTRH2 ENC1 CKB CANX TOR1AIP1 SSH3 ZNF385A KIF3B SS18 RGS19 APCDD1 STAG1 ZNF316 ERG28 PLS1 IKBIP MAFB TRAF7 MCAM CNOT9 RBM47 DSC3 CYB561D2 LYRM2 KCNJ12 ZBTB11 MARCHF7 HIP1 TTC9 PLBD1 SLC39A3 PTPN23 ARMC7 GNL2 TMEM169 KIF2A ARID3A ACTA2 F2 PPP2R2D ZFP36L1 TMUB1 HDAC4 RBM7 MBTPS1 ODC1 ITGA2 SEC31A CRIM1 CEP104 BRI3BP SLC38A2 BLACAT1 SPATA33 PTGES3 MATR3 ZC3H18 MFF ZMAT4 ARMC6 SH3GL2 ME2 ZNF480 WDR82 TFAP4 CD151 PSMC3 AKAP5 KDM1B CDC42SE1 PTGS2 RIT1 ANXA9 TSPAN2 ARSA LDOC1 GABRQ THSD7B SLC25A12 NOP9 PTK2B GDE1 EXD2 LGI2 CSTB STMN3 SUN1 ENPP4 DNAJA1 ARHGAP31 DNAJB1 GADD45B FRAT1 ARHGEF3 TNFRSF10D TYK2 SGTB SPTLC2 PSME1 WDR45B ZFPL1 PANX1 WWP2 ZNF232 NUMB WDR3 FBXW5 SPIDR CFL2 GLT8D1 MGLL TXNIP BEX4 SPRY4 RAB5B ANKRD13B SALL3 POC1B HPS1 USP42 FAR2 MTMR4 C3orf38 SEMA6A TTLL1 SLC38A1 ARHGEF12 ELAVL1 EDEM3 PI4KB CAPRIN1 ZNF224 COL6A2 SIRT6 PRMT2 SLCO4C1 NSMAF FZD1 CLASRP SLC39A6 BCL7B PPDPF SHROOM4 TSPAN13 SHANK2 SMPDL3B RNH1 CHN1 GTF3C4 YRDC KRTCAP3 C15orf61 MYO3A ACACA PROM2 DDX51 NSUN5 TCEA3 VAMP3 KATNAL1 STARD3NL P2RY1 OAF ZFP1 LIMA1 ZNF585B IGDCC3 CYFIP2 FARP1 LARP1 DIPK1B FIG4 FUCA1 MDM2 FBXW9 MBOAT2 PIM3 ACTN1 PARM1 RNF6 MORN1 DDX11 TGFBI MAP2K3 SHMT1 TMEM14A JUNB SEPTIN11 AHSA1 TRIM25 IMPA2 TEX9 MRPS26 ATP5F1D DPY19L4 ARMC9 ASPH TOP1 DENND2B IPO4 TGFBR2 SLC27A2 POLK PSMA7 BCAT2 SESN3 MGST3 SNAPIN KIAA2013 SUSD1 BTG3 CAMK2N1 ZFP69 CDAN1 TPST1 ABAT HDDC3 PITX1 CCDC93 ID2 EFCAB6 ELP6 PACC1 CYB5A PHPT1 KCTD10 RNPS1 PTPN3 GRK6 MARCHF5 CYBRD1 NDUFAF8 STAU1 TMEM182 POP5 ALCAM WDCP POLR2C AP3B1 NSUN4 RABL2B THBS1 ARL6IP4 APPL2 CDR2 ITGB1BP1 FGD4 GABARAPL2 NOL10 GFOD2 SERGEF CDCP1 GSTM4 ERBIN ZNF692 MFGE8 LONP1 UNC5B ERCC4 BAK1 SLC44A3 TMEM170B FKBP7 DLL4 BMF ARHGEF40 SLC22A23 GTF2E2 TBL3 PMVK RNASE4 MON1B ALDH3A2 CLPP H2BC12 SRRD THAP1 CHMP1A

Column: 12864_2023_9743_MOESM4_ESM.xlsx-from_Duo_to_Ile-Stringent_stable
Caption: Supplementary Material 4
Genes (138): SEMA6A CFL2 TSPAN2 PLS1 ANKRD13B TGFA PTK2B C14orf132 JAG1 GABRE CRIM1 NDRG2 FRAT1 GADD45B SAMTOR ACTA2 ARHGEF3 MAP2K3 ALCAM ITGA2 COL6A2 KDM1B TGFBI CAMK2N1 MYO3A ST6GAL2 MARCHF5 TCEA3 BTG3 ZNF860 THSD7B TBX3 RAB5C IER5L ADAMTS17 TMEM170B NPW SPTLC2 ARHGEF40 VPS35 GFOD2 ZMAT4 SLC20A1 GTF2E2 DSC3 THBS1 AKAP7 PACC1 SEPTIN11 GYS1 RNH1 SLC44A3 CTSL CYB5A CKB FBXL17 SUSD1 RNASE4 IPO4 NFKBIA YRDC PAG1 LGI2 RALGDS RNF208 CYFIP2 PKIA RELA IGDCC3 STARD4 SLC39A6 ZNF385A P2RY1 GBGT1 JAK1 S100A16 DUSP1 H2AC25 TES MAP1A CAVIN1 PTPN3 TSPAN13 PLBD1 STAG1 FZD1 TGFBR2 MFGE8 ABAT VAMP3 SLC22A23 BMP7 TOP1 ENDOD1 SESN3 SALL3 CCL2 FAM241B TPST1 ITGAV SPRY4 PARM1 IDH2 CDKN1C RNF6 CADPS JAM2 SLC25A12 DENND2B WDR43 BICD1 GABRQ CABLES2 PITX1 PDGFB ID2 AKAP5 PTGS2 SLC22A3 PRDM4 GLRX LPGAT1 AKT3 KCNJ12 DUSP6 DSC2 DIO3 TNFRSF10D SHROOM4 DLL4 ODC1 TEX9 ZFP36L1 APCDD1 STMN3 RANBP10 ENC1 TMEM38A

Column: 12864_2023_9743_MOESM4_ESM.xlsx-from_Duo_to_Ile-Unstable
Caption: Supplementary Material 4
Genes (599): CTDNEP1 EXOC4 AGA ARID1A UTP23 PRXL2B ABRAXAS2 FAM174C EPB41 FOXQ1 CWF19L2 WWC2 FOXRED1 CCDC8 CCDC85C SPC24 UBE4A SNIP1 IGFBP4 ANO10 TAF3 EXTL2 SLC2A12 SIAH2 KIAA1614 CHST8 VPS25 SLIT2 AMACR PHF20 MIXL1 ZSCAN10 FAM124A CELSR3 CAPG EFHD2 DGKA NSL1 TRIO YAP1 ZIC3 ALPL CTBP2 METTL14 CDH2 CLGN SOCS6 NATD1 FOXF1 GIPR ASH2L PHYH DPPA4 CCDC171 NTPCR FADD OGA FAAH HAND1 CLDN6 ZNF226 DDX18 DPYSL3 SOX21 ZDHHC7 FZD7 ZNF776 MTREX ZNF587B MID1IP1 RALGAPB CCDC112 RECQL5 KCNG3 ICAM5 CEP20 AASS BRF2 SP3 TMEM184C USP54 YTHDC2 ERAP1 NUDT18 BAZ2B ALG1 SRFBP1 RDH10 CCDC117 CHST7 EXOC5 DUSP8 TBC1D9 DISP3 NFATC1 CD2BP2 MRPL52 PMPCB DUSP5 ZC3HAV1 TGIF2 FYRD1 CCDC71 PDLIM1 PGGT1B NR4A2 MRPS18A ZNF90 FMO5 TPP1 ANXA5 PLIN5 TMEM50A EID2B BFAR YJU2 SNX17 GAS6 BIN3 UQCC1 NUDT4 BCL3 RABAC1 NDUFA6 CLCN5 FLNC ILRUN LBH RTF2 DHX36 PCDH18 SART3 SLC25A32 ARL4A FABP5 VANGL2 CNOT1 ZNF703 PUS3 SIK2 PSMB4 FGD6 EFNA5 DYNLL2 EFNB1 SAT1 SLC7A6 ARFIP1 ROR2 ATRNL1 GSTZ1 GAS1 TTC12 PTTG1 MMP14 ADAM23 ACYP2 PGGHG HEXIM1 BCAS2 FBLN2 ASAH1 BET1L LEF1 HACD1 IFI16 SERINC3 EFHC1 CLCF1 NUS1 SMIM14 SAMD4A FAM222A METTL3 VEGFA PTK7 GPC3 KRAS PRRC2C FGFR1 KIF18A DNAJC8 ELL2 RAB5IF DUSP10 MOCOS EIF5B MRPL32 NFATC2 LPXN EIF2B2 KDELR1 DCTN2 COL4A6 PPCDC CSPP1 RPRD1A ZFP91 NKD1 GPSM3 ITGA7 TUBB2A DGUOK LTO1 CREB3L1 ZNF264 CMAS SYN3 SYNJ2 ING5 ADRA2C VASH2 RND2 DCUN1D2 WDR33 AXIN2 EML4 KIZ WAPL FYN TOPORS ATL2 SRP19 ZNF319 TFB1M ZKSCAN4 RAPGEF2 G2E3 ZBTB8A ARFGEF1 CLTB DLGAP5 PPP1R3E HAUS4 BRAT1 MNT DPM1 VAT1 CSTF2 TPCN2 ZFP36L2 ATP5PO ZNF441 SOX13 GREB1L PRPSAP1 NBPF12 CLCC1 DSE ZC3H10 GRN ABCB6 ECHDC1 LYSMD1 RAD54B CCDC14 TBX6 PLBD2 SLC7A8 ZNF101 CITED2 SH3D19 PSD MON2 CHAC2 NAA15 ZNF195 PLEKHG3 ACVR2A SEC24C MXD4 RANBP2 ING1 BTAF1 PSMC1 PBXIP1 KLF15 KHDC4 SEPHS2 TNKS2 AMIGO2 CIART CAB39 ZMYND8 GOLGA8B NDE1 COPB2 BARD1 TOP2A PSMD1 DAAM1 ARCN1 TCN2 DLL1 PRDM5 PGS1 CDK5RAP2 HAT1 ING2 GFPT2 CHEK2 SPOCD1 XPO7 SLC33A1 B3GALNT2 WASHC3 UBA52 COL18A1 MASTL PCCB ATP1B3 AZIN2 SCAF1 PRAG1 TM9SF4 OSR1 ANKRA2 C11orf71 GPATCH2 C6orf62 APOE PCNP KCNN1 DACH1 THBS3 XPO4 ZNF524 ZNF300 YTHDF3 DLL3 FZD5 ARHGAP28 TRAPPC14 USP27X KCNG1 XRCC4 WBP11 MICALL2 ARHGAP24 DDX10 CSAD GLA RTTN KDM8 UBL3 ZW10 HS6ST1 FEN1 NAGA EIF4EBP1 SDAD1 ABL1 TIMM10B PDZRN3 PHGDH CHD1L PHC3 TWSG1 WWP1 ZNF548 TMEM186 CYP27A1 MTIF3 CARHSP1 GPCPD1 SLC27A6 YIPF4 UROS RAP1B TNFRSF1A RRBP1 HYCC1 CYTH1 ARL4C POU6F1 HSD17B7 PRKAB2 TCEAL8 NECTIN1 SEM1 SPAG9 COQ2 TBPL1 NR6A1 SLC7A11 FBXO11 FAM89A DIAPH3 PREX2 TAMM41 PRTG HS1BP3 ARHGAP10 HAP1 GMPPA JUN ARL2 CAMK2D ACBD4 GTF3C3 ZNF83 NDUFA12 DCXR ACBD7 B3GNT2 NES CNOT6L KLF6 GIGYF2 TIMM44 SLC35B3 PDE7A TCF21 SNRNP200 VCAN HLA-DMA C21orf58 ZNF551 UFM1 CACHD1 FBXO30 KHDRBS3 SP5 EFCAB14 RPS19BP1 KPNA6 FAM171A2 MPLKIP PLCB4 SRP68 NEURL4 HS3ST3A1 YIPF6 RNF5 KIFC1 EXOC8 CCDC66 RANBP3 UBE2H VANGL1 BLTP3B SLF1 PALS1 DECR1 COTL1 ETFRF1 MRPS31 TRAPPC13 FLRT3 ORAI1 DSEL COX17 BORCS6 IRF1 PARP2 LZTS3 MLXIPL EIF4EBP2 IFT57 GTF3A NCOA3 ZNF623 PCLO MMP15 ZNF580 FBXO38 MRS2 DUSP16 SPTSSA INO80E NOPCHAP1 SNRPF TMEM259 RGS2 FANCI NDUFS6 NCOA7 VEZF1 BCL9L ZNF581 MRPS21 PCSK5 ZNF134 RPF1 MRPL51 NBAS PLEKHA1 ARAF MRPL39 SLC7A3 DONSON PDAP1 CACTIN SNX18 MYSM1 CCDC90B RPP14 ZNF212 ITGB8 LMAN2 LTV1 NGRN ERLIN2 TDRD3 SERINC5 ARL4D WDR86 MTBP CCNL2 KMT5C NUDT15 RNF24 C2CD5 SMAGP CCDC138 FOXC1 PURB PANK2 HSPB1 IL23A RNF213 ZC3H13 SERPINE2 ADAT1 ABTB2 ATP13A1 MFAP4 WIPI1 SEMA3G UNC79 COLEC12 PADI2 HOMER1 TMEM88 ZBTB41 MYL3 DHX29 HTD2 DLST OXNAD1 SLC25A44 PCDHGC3 PLEKHA5 ZNF782 YPEL5 TMEM128 WASF3 EP300 SDC4 RPL19 BACE2 KDELR3 PPIL1 SFRP2 PRMT9 TTC4 RPAP3 CFAP70 ARL1 BMP2K GZF1 FHOD3 SRGAP2C IRGQ SYN2 HMGXB4 EXT1 MMP11 PSME3IP1 PEX3 COX19 TTLL7 ZNF772 TNRC6C CCDC174 RWDD2B LRP10 SLC38A3 GPR176 DNAJB5 APLF CXXC4 JAKMIP2 LRIG3 ZNF671 NADK2 THG1L SLC30A6 LRP11 EPCAM CEBPZ MOB3B DNAAF2 TRUB2 HOXC6 ZNF438 ELAPOR2 RELL1 MRFAP1L1

Column: 12864_2023_9743_MOESM4_ESM.xlsx-from_Duo_to_Ile-Stringent_unstable
Caption: Supplementary Material 4
Genes (137): FAM222A ICAM5 HAND1 TMEM88 ABTB2 DPPA4 TBX6 CCDC85C MICALL2 FAM124A ADAM23 ZFP36L2 PTK7 CYP27A1 NR6A1 COL18A1 SEMA3G SLIT2 GRN GPC3 NBPF12 ARHGAP10 SFRP2 FLRT3 NECTIN1 PSD RNF213 RRBP1 HAP1 NKD1 PLIN5 MMP15 CLCF1 ARL4C PADI2 ZC3HAV1 FBLN2 USP27X CXXC4 DLL1 CITED2 ZKSCAN4 KCNG3 CFAP70 AMIGO2 IFI16 TUBB2A FOXC1 IGFBP4 DSEL GREB1L PRKAB2 CLGN FZD7 UNC79 COL4A6 ARHGAP28 IL23A GPSM3 PDZRN3 NUDT4 ADRA2C FABP5 ARHGAP24 FAM89A PREX2 SOX21 TNRC6C AXIN2 SIAH2 SERINC5 FGD6 GAS6 SLC7A3 NDUFA6 MFAP4 SPTSSA LRIG3 CHST7 KIZ KCNG1 PRTG PLCB4 ZNF587B WDR86 FMO5 PDLIM1 COLEC12 LEF1 ARFGEF1 AGA VCAN B3GNT2 PLEKHA5 DACH1 VEGFA CDH2 ACBD7 AMACR SMAGP SAT1 ANXA5 TCN2 SOX13 ZNF671 ZNF90 LBH SP5 ALPL PGGHG ZSCAN10 SERINC3 MRS2 ECHDC1 APOE CAPG SLC2A12 FZD5 HYCC1 GPR176 CACHD1 B3GALNT2 ERAP1 PLEKHA1 SLC27A6 RNF24 FAAH ROR2 CHD1L SLC7A11 CARHSP1 HEXIM1 GAS1 FOXQ1 NATD1 COX19 GTF3A
